Paper: PMC12392544
Source: Rummagene, which extracts columns of genes from supplementary tables. Genes are given as human symbols even where the study used another organism, and not in the table's order.

Column: 12885_2025_14640_MOESM2_ESM.xlsx-Supplementary_Table_4-Mutated_Gene
Genes (8): RBM10, SETBP1, CDH1, BRAF, MTA1, ARID2, KRAS, TP53
